Paper: PMC12382734
Source: Rummagene, which extracts columns of genes from supplementary tables. Genes are given as human symbols even where the study used another organism, and not in the table's order.

Column: BRB3-15-e70797.nxml-TABLE_1-Exposure
Genes (8): CCL4, CD244, IL33, LTA, MMP1, NRTN, S100A12, TSLP

Column: BRB3-15-e70797.nxml-TABLE_2-Gene
Genes (7): CCL4, CD244, LTA, MMP1, NRTN, S100A12, TSLP

Column: BRB3-15-e70797.nxml-TABLE_3-Gene
Genes (5): CCL4, CD244, MMP1, S100A12, TSLP

Column: BRB3-15-e70797-s001.xlsx-tsmr_CKs_ADfinn_table-Exposure
Genes (91): ADA, ARTN, AXIN1, CASP8, CCL11, CCL13, CCL19, CCL2, CCL20, CCL23, CCL25, CCL28, CCL3, CCL4, CCL7, CCL8, CD244, CD274, CD40, CD5, CD6, CDCP1, CSF1, CST5, CX3CL1, CXCL1, CXCL10, CXCL11, CXCL5, CXCL6, CXCL8, CXCL9, DNER, EIF4EBP1, FGF19, FGF21, FGF23, FGF5, FLT3LG, GDNF, HGF, IFNG, IL10, IL10RA, IL10RB, IL12B, IL13, IL15RA, IL17A, IL17C, IL18, IL18R1, IL1A, IL2, IL20, IL20RA, IL22RA1, IL24, IL2RB, IL33, IL4, IL5, IL6, IL7, KITLG, LIF, LIFR, LTA, MMP1, MMP10, NGF, NRTN, NTF3, OSM, PLAU, S100A12, SIRT2, SLAMF1, STAMBP, SULT1A1, TGFA, TGFB1, TNF, TNFRSF11B, TNFRSF9, TNFSF10, TNFSF11, TNFSF12, TNFSF14, TSLP, VEGFA

Column: BRB3-15-e70797-s001.xlsx-tsmr_CKs_ADfinn_table-Protein
Genes (72): ADA, ARTN, AXIN1, CCL11, CCL13, CCL19, CCL2, CCL20, CCL23, CCL25, CCL28, CCL4, CCL7, CCL8, CD244, CD274, CD40, CD5, CD6, CDCP1, CSF1, CST5, CX3CL1, CXCL1, CXCL10, CXCL11, CXCL5, CXCL6, CXCL9, DNER, FGF19, HGF, IFNG, IL10, IL10RB, IL12B, IL13, IL17A, IL17C, IL18, IL2, IL20RA, IL22RA1, IL2RB, IL4, IL5, IL6, IL7, KITLG, LIF, LIFR, LTA, MMP10, NGF, NRTN, NTF3, OSM, S100A12, SIRT2, SLAMF1, SULT1A1, TGFA, TGFB1, TNF, TNFRSF11B, TNFRSF9, TNFSF10, TNFSF11, TNFSF12, TNFSF14, TSLP, VEGFA
